Paper: PMC12592074
Gene lists read by software from the paper's tables and supplementary files (Rummagene). Names were converted to human gene symbols, whatever the organism studied; row order is not kept.

Column: fmed-12-1646415.nxml-Table_1-Gene
Genes (14): DHCR7 FANCL FANCM FLNB LMNA NALCN NEB OBSL1 RPGRIP1L SLC26A2 TMEM231 TMEM67 UPB1 WDR81

Column: Table_3.XLSX-Supplementary_Table_3-Symbol
Genes (464): A2ML1 ABCB7 ABCC6 ACADS ACTA1 ACTB ACTG1 ACVR1 ADAMTS10 ADAMTS2 AGA AHI1 AIFM1 AIMP1 AKT1 ALDH18A1 ALDH3A2 ALMS1 ALS2 AMER1 ANKRD11 ANO5 AP1S2 APTX ARID1A ARID1B ARL13B ARX ASAH1 ATL1 ATP6V0A2 ATP7A ATR ATRIP ATRX B3GALT6 B3GAT3 B3GLCT B4GALNT1 B9D1 BAG3 BANF1 BAZ1B BCOR BDNF BIN1 BMP1 BPNT2 BRAF BRCA2 BRIP1 CANT1 CASK CAVIN1 CBS CC2D2A CCBE1 CCDC22 CCDC8 CCN6 CD96 CDKL5 CEP152 CEP290 CEP41 CHD7 CHRM3 CHRNA1 CHRND CHRNE CHRNG CHST14 CHST3 CLCF1 CLIC2 CLIP2 CLPP COL1A1 COL1A2 COL27A1 COL2A1 COL3A1 COL5A1 COL5A2 COL6A1 COL6A2 COL6A3 COLQ COMP CPAP CREBBP CRLF1 CRTAP CSPP1 CTC1 CTDP1 CTNND2 CTSK CUL7 DCHS1 DDHD1 DDR2 DDX59 DHCR7 DKC1 DLL3 DLX5 DMD DNA2 DNMT3A DOK7 DPAGT1 DPM2 DYM DYNC2H1 EBP EFNB1 EGR2 ELN ELP1 ERCC1 ERCC2 ERCC4 ERCC6 ERLIN2 EXT1 EXT2 EZH2 FAM111B FANCA FANCB FANCC FANCD2 FANCE FANCF FANCG FANCI FANCL FANCM FAT4 FBLN5 FBN1 FBN2 FBXL4 FGD1 FGD4 FGFR1 FGFR2 FGFR3 FHL1 FKBP10 FKBP14 FKRP FKTN FLII FLNA FLNB FLVCR1 FMR1 FOXG1 FUCA1 FUZ FXN GABRD GAD1 GALNS GAN GBA2 GCH1 GDAP1 GDF3 GDF5 GDF6 GJB1 GJC2 GLB1 GNAQ GNE GNPAT GNPTAB GNPTG GORAB GOSR2 GPC3 GPC4 GTF2I GTF2IRD1 GUSB HACD1 HARS2 HDAC8 HES7 HGSNAT HK1 HMGA2 HMGB3 HOXD13 HPGD HRAS HSD17B4 HSPB8 HSPG2 HYCC1 IDH1 IDH2 IDUA IGBP1 IGF2 IHH IKBKG INPP5E IRF6 ITGA7 KANSL1 KAT6B KCNAB2 KCNJ2 KDM6A KIF22 KIF5A KLHL41 KLLN KMT2D KRAS LAMA2 LARP7 LARS2 LEMD3 LETM1 LFNG LIFR LIG4 LIMK1 LMNA LMX1B LRP4 LRP5 MAMLD1 MAP2K1 MAP2K2 MAPT MARS2 MBTPS2 MECP2 MED12 MEGF10 MEIS2 MEOX1 MESP2 MFN2 MGAT2 MKS1 MMP13 MMP2 MOGS MPL MPZ MTM1 MTMR2 MVK MYH3 MYH7 MYL2 NAA10 NALCN NDN NDP NEB NELFA NEU1 NF1 NFIX NHP2 NIN NOP10 NOTCH2 NPHP1 NPR2 NRAS NRXN1 NSD1 NSD2 NSDHL NSUN2 NTNG1 OBSL1 OCRL P3H1 PALB2 PAPSS2 PAX3 PAX6 PCNT PCYT1A PEX7 PGM3 PHF6 PHF8 PHGDH PIEZO2 PIGT PIK3CA PIK3R2 PLEKHG5 PLOD1 PLOD2 PLOD3 PMP22 POLD1 POMK POMT2 POR PORCN PPIB PQBP1 PRDM16 PRDM5 PRKAR1A PRPS1 PRX PSAT1 PTCH1 PTCH2 PTDSS1 PTEN PTPN11 PUF60 PUS1 PYCR1 RAB18 RAB23 RAB3GAP1 RAB3GAP2 RAD51C RAF1 RAI1 RAPSN RBBP8 RBCK1 RBM28 RBM8A RECQL4 RET RFC2 RIN2 RIT1 ROBO3 ROR2 RPGRIP1L RPS6KA3 RTEL1 RUNX2 RYR1 SALL4 SBDS SBF1 SBF2 SDHB SDHC SDHD SEC23A SELENON SEMA3E SEMA5A SERPINH1 SETBP1 SETD5 SETX SF3B4 SGCA SGCG SH2B1 SH3PXD2B SH3TC2 SHH SHOX SIL1 SIX3 SKI SLC12A6 SLC16A2 SLC26A2 SLC2A10 SLC52A2 SLC52A3 SLCO2A1 SLX4 SMAD3 SMARCA2 SMARCA4 SMARCB1 SMARCE1 SMS SNRPN SOS1 SOX11 SOX9 SP7 SPART SPG7 STAC3 STAT3 SUFU TBC1D20 TBL2 TBX1 TBX2 TBX4 TBX5 TBX6 TCTN1 TCTN2 TCTN3 TERT TGFB1 TGFB2 TGFBR1 TGFBR2 TINF2 TMCO1 TMEM138 TMEM165 TMEM216 TMEM231 TMEM237 TMEM67 TNNI2 TNNT3 TNXB TOR1A TPM2 TPM3 TRAPPC11 TRAPPC2 TRMT10A TRPS1 TRPV4 TTI2 TTPA TUBGCP6 TWIST1 UBA1 UBE3A UPB1 UPF3B USB1 VANGL1 VDR VPS13B VPS53 WASHC5 WDR81 WNT1 WNT5A WRAP53 WT1 XYLT1 YARS2 ZBTB20 ZC4H2 ZDHHC9 ZMPSTE24 ZNF423 ZNF469
